Paper: PMC9922684
Gene lists read by software from the paper's tables and supplementary files (Rummagene). Names were converted to human gene symbols, whatever the organism studied; row order is not kept.

Column: mmc7.xlsx-Ovlp_with_Recpt_lig_pairs_Rosen-Overlay_with_list_of_putative_ligands_from_Emont_et_al_2022
Caption: Multimedia component 7
Genes (423): ACE2, ACKR1, ACKR2, ACKR3, ACVR2A, ADCYAP1, ADGRG5, ADGRV1, ADIPOQ, ADM, ADORA1, ADORA2A, ADORA2B, ADORA3, ADRB2, AGRP, AGT, ALOX5, ANGPT2, ANXA1, APLNR, APP, ARTN, ASGR2, AXL, BDNF, BMP10, BMP2, BMP7, BTC, BTLA, C3, C5, C5AR1, CADM1, CADM3, CALCB, CALCR, CCK, CCL1, CCL11, CCL2, CCL22, CCL24, CCL25, CCL3L3, CCL4, CCL5, CCR1, CCR10, CCR2, CCR3, CCR4, CCR6, CD160, CD200, CD226, CD27, CD28, CD40, CD40LG, CD44, CD46, CD47, CD55, CD6, CD70, CD72, CD74, CD80, CD96, CDH1, CEACAM1, CGA, CHRNA7, CMKLR1, CMKLR2, CNR2, COL10A1, COL11A1, COL11A2, COL12A1, COL13A1, COL14A1, COL15A1, COL16A1, COL18A1, COL19A1, COL1A1, COL1A2, COL20A1, COL22A1, COL24A1, COL26A1, COL27A1, COL28A1, COL2A1, COL3A1, COL4A1, COL4A2, COL4A3, COL4A4, COL4A5, COL4A6, COL5A1, COL5A2, COL5A3, COL6A1, COL6A2, COL6A3, COL6A5, COL6A6, COL7A1, COL8A1, COL8A2, COL9A1, COL9A2, COL9A3, COPA, CORT, CRHR2, CRLF2, CRTAM, CSF1, CSF1R, CSF2, CSF3, CSPG4, CTLA4, CX3CR1, CXADR, CXCL10, CXCL12, CXCL13, CXCL17, CXCL2, CXCL3, CXCR1, CXCR2, CXCR3, CXCR6, DLK1, DLL1, DLL3, DLL4, DPP4, DSC1, DSC2, DSG1, DSG2, EDN2, EFNA1, EFNA2, EFNA3, EFNA4, EFNA5, EFNB2, EGFR, EPHA1, EPHA2, EPHA3, EPHA4, EPHA8, EPHB1, EPHB2, EPHB3, EPHB4, EPHB6, EPO, EPOR, ERBB3, ERBB4, EREG, ESAM, F10, F11R, F2, FAS, FBN1, FCER2, FFAR2, FGF1, FGF10, FGF17, FGF18, FGF19, FGF2, FGF3, FGF4, FGF5, FGF6, FGF7, FGFR1, FGFR2, FGFR3, FGFR4, FLT1, FLT3, FLT4, FN1, FPR2, FZD6, FZD7, FZD9, GAL, GALR1, GALR2, GALR3, GDF11, GDF9, GDNF, GFRAL, GHRH, GHRHR, GHSR, GIP, GLRA2, GNRH1, GP1BA, GPHA2, GPR19, GPR37, GPR37L1, GPR75, GRIN2A, GRIN2B, GRIN2D, GRN, GRP, GUCY2C, HCRT, HGF, IAPP, ICAM1, ICAM2, ICAM4, IFNB1, IFNG, IFNK, IGF1, IGF2, IL13, IL15, IL16, IL1B, IL4, IL6, INHA, INHBC, INHBE, INS, INSL3, JAG1, JAM2, JAM3, KDR, KIT, KLRG2, KNG1, L1CAM, LAIR1, LAMA3, LAMC1, LAMP1, LEFTY1, LEFTY2, LEP, LGR4, LGR5, LHB, LRP1, LRP5, LRP6, LTA, LTBR, MDK, MERTK, MET, MIF, MMP2, MST1, MSTN, MTNR1B, NAMPT, NCAM1, NECTIN1, NECTIN2, NGF, NGFR, NMS, NMU, NOTCH1, NOTCH2, NOTCH3, NOTCH4, NPBWR1, NPFFR1, NPPA, NPR1, NPR2, NPR3, NPS, NRG2, NRG3, NRP1, NRP2, NRTN, NTF3, NTF4, NTRK1, NTSR1, OMD, OXT, PDCD1, PDGFA, PDGFB, PDGFRA, PDGFRB, PECAM1, PENK, PF4, PLAUR, PLD2, PLG, PLXNB1, PLXNB2, PLXNC1, PMCH, POMC, PPY, PRL, PRLR, PROK1, PROKR1, PROKR2, PROS1, PSPN, PTGER3, PTGIR, PTH, PTHLH, PTN, PTPRC, PYY, QRFP, RLN1, RLN3, ROS1, RSPO1, RSPO2, RSPO3, RSPO4, RXFP2, RXFP3, RYK, SAA1, SCGB3A1, SELE, SELL, SELP, SEMA3E, SEMA4A, SEMA5A, SEMA7A, SIRPA, SPN, SPP1, SSTR1, SSTR4, TBXA2R, TEK, TFF1, TFRC, TG, TGFB1, TGFB2, TGFB3, THBS1, THPO, THY1, TIGIT, TIMP1, TNC, TNF, TNFRSF10A, TNFRSF11B, TNFRSF13B, TNFRSF13C, TNFRSF17, TNFRSF1A, TNFRSF1B, TNFRSF8, TNFSF10, TNFSF11, TNFSF12, TNFSF13, TNFSF14, TNFSF15, TNFSF18, TNFSF4, TSHB, TSLP, TTR, TYRO3, UCN, VCAM1, VEGFA, VEGFD, VGF, VIP, VTN, VWF, WNT1, WNT2, WNT2B, WNT3, WNT3A, WNT4, WNT5A, WNT7A, WNT7B, XCL1, XCR1

Column: mmc7.xlsx-Ovlp_with_Recpt_lig_pairs_Rosen-Unnamed_5
Caption: Multimedia component 7
Genes (423): ACE2, ACKR1, ACKR2, ACKR3, ACVR2A, ADCYAP1, ADGRG5, ADGRV1, ADIPOQ, ADM, ADORA1, ADORA2A, ADORA2B, ADORA3, ADRB2, AGRP, AGT, ALOX5, ANGPT2, ANXA1, APLNR, APP, ARTN, ASGR2, AVP, AXL, BDNF, BMP10, BMP2, BMP7, BTC, BTLA, C3, C5, C5AR1, CADM1, CADM3, CALCB, CALCR, CCK, CCL1, CCL11, CCL2, CCL22, CCL24, CCL25, CCL3L3, CCL4, CCL5, CCR1, CCR10, CCR2, CCR3, CCR4, CD160, CD200, CD226, CD27, CD28, CD40, CD40LG, CD44, CD46, CD47, CD55, CD6, CD70, CD72, CD74, CD80, CD96, CDH1, CEACAM1, CGA, CHRNA7, CMKLR1, CMKLR2, CNR2, COL10A1, COL11A1, COL11A2, COL12A1, COL13A1, COL14A1, COL15A1, COL16A1, COL18A1, COL19A1, COL1A1, COL1A2, COL20A1, COL22A1, COL24A1, COL26A1, COL27A1, COL28A1, COL2A1, COL3A1, COL4A1, COL4A2, COL4A3, COL4A4, COL4A5, COL4A6, COL5A1, COL5A2, COL5A3, COL6A1, COL6A2, COL6A3, COL6A5, COL6A6, COL7A1, COL8A1, COL8A2, COL9A1, COL9A2, COL9A3, COPA, CORT, CRHR2, CRLF2, CRTAM, CSF1, CSF1R, CSF2, CSF3, CSPG4, CTLA4, CX3CR1, CXADR, CXCL10, CXCL12, CXCL13, CXCL17, CXCL2, CXCL3, CXCR1, CXCR2, CXCR6, DLK1, DLL1, DLL3, DLL4, DPP4, DSC1, DSC2, DSG1, DSG2, EDN2, EFNA1, EFNA2, EFNA3, EFNA4, EFNA5, EFNB2, EGFR, EPHA1, EPHA2, EPHA3, EPHA4, EPHA8, EPHB1, EPHB2, EPHB3, EPHB4, EPHB6, EPO, EPOR, ERBB3, ERBB4, EREG, ESAM, F10, F11R, F2, FAS, FBN1, FCER2, FFAR2, FGF1, FGF10, FGF17, FGF18, FGF2, FGF3, FGF4, FGF5, FGF6, FGF7, FGFR1, FGFR2, FGFR3, FGFR4, FLT1, FLT3, FLT4, FN1, FPR2, FZD6, FZD7, FZD9, GAL, GALR1, GALR2, GDF11, GDF9, GDNF, GFRAL, GHRH, GHRHR, GHSR, GIP, GLRA2, GNRH1, GP1BA, GPHA2, GPR19, GPR37, GPR37L1, GPR75, GRIN2A, GRIN2B, GRIN2D, GRN, GRP, GUCY2C, HCRT, HGF, IAPP, ICAM1, ICAM2, ICAM4, IFNB1, IFNE, IFNG, IFNK, IGF1, IGF2, IGFL3, IL13, IL15, IL16, IL1B, IL4, IL6, INHA, INHBC, INHBE, INS, INSL3, JAG1, JAM2, JAM3, KDR, KIT, KLRG2, KNG1, L1CAM, LAIR1, LAMA3, LAMC1, LAMP1, LEFTY1, LEFTY2, LEP, LGR4, LGR5, LHB, LRP1, LRP5, LRP6, LTA, LTBR, MDK, MERTK, MET, MIF, MMP2, MST1, MSTN, MTNR1B, NAMPT, NCAM1, NECTIN1, NECTIN2, NGF, NGFR, NMS, NMU, NOTCH1, NOTCH2, NOTCH3, NOTCH4, NPBWR1, NPFFR1, NPPA, NPR1, NPR2, NPR3, NPS, NRG2, NRG3, NRP1, NRP2, NRTN, NTF3, NTF4, NTRK1, NTSR1, OMD, OXT, PDCD1, PDGFA, PDGFB, PDGFRA, PDGFRB, PECAM1, PENK, PF4, PLAUR, PLD2, PLG, PLXNB1, PLXNB2, PLXNC1, PMCH, POMC, PRL, PRLR, PROK1, PROKR1, PROKR2, PROS1, PSPN, PTGER3, PTGIR, PTH, PTHLH, PTN, PTPRC, PYY, QRFP, RLN1, RLN3, ROS1, RSPO1, RSPO2, RSPO3, RSPO4, RXFP2, RXFP3, RYK, SAA1, SCGB3A1, SELE, SELL, SELP, SEMA3E, SEMA4A, SEMA5A, SEMA7A, SIRPA, SPN, SPP1, SSTR1, SSTR4, TBXA2R, TEK, TFF1, TFRC, TG, TGFB1, TGFB2, TGFB3, THBS1, THPO, THY1, TIGIT, TIMP1, TNC, TNF, TNFRSF10A, TNFRSF11B, TNFRSF13B, TNFRSF13C, TNFRSF17, TNFRSF1A, TNFRSF1B, TNFRSF8, TNFSF10, TNFSF11, TNFSF12, TNFSF13, TNFSF14, TNFSF15, TNFSF18, TNFSF4, TRH, TSHB, TSLP, TTR, TYRO3, UTS2, UTS2B, VCAM1, VEGFA, VEGFD, VGF, VIP, VTN, VWF, WNT1, WNT2, WNT2B, WNT3, WNT3A, WNT4, WNT5A, WNT7A, WNT7B, XCL1, XCR1

Column: mmc7.xlsx-overlay_epi-up_pg-hfd-pvalues-Unnamed_3
Caption: Multimedia component 7
Genes (11): ADIPOQ, ANXA1, COL5A1, COL6A2, COL6A5, COPA, IGF2, LAMC1, TGFB1, THBS1, THY1

Column: mmc7.xlsx-overlay_epi-up_pg-hfd-pvalues-Unnamed_4
Caption: Multimedia component 7
Genes (11): CD200R1, FPR1, FPR2, GPR152, IDE, IGF1R, IGF2R, P2RY6, PROKR2, SORT1, TGFBR3

Column: mmc7.xlsx-overlay_subQ-up_ing-hfd-pvalues-Unnamed_4
Caption: Multimedia component 7
Genes (5): ADIPOQ, COL6A3, LAMC1, TFRC, THBS1

Column: mmc5.xlsx-Exocarta_overlaps_3_22-Top100_Exo; mmc5.xlsx-Exocarta_overlaps_11_21-Top100_Exo; mmc5.xlsx-Exocarta_overlaps_BOTH-Top100_Exo
Caption: Multimedia component 5
Genes (100): A2M, ACLY, ACTB, ACTG1, ACTN4, AHCY, ALB, ALDOA, ANXA1, ANXA11, ANXA2, ANXA4, ANXA5, ANXA6, ARF1, ATP1A1, BSG, CCT2, CCT3, CCT5, CD63, CD81, CD9, CDC42, CFL1, CLIC1, CLTC, EEF1A1, EEF2, EHD4, ENO1, EZR, FASN, FLNA, FLOT1, GAPDH, GDI2, GNAI2, GNAS, GNB1, GNB2, H4C1, H4C14, H4C2, HSP90AA1, HSP90AB1, HSPA1A, HSPA5, HSPA8, ITGA6, ITGB1, KPNB1, LAMP2, LDHA, LDHB, LGALS3BP, MFGE8, MSN, MVP, MYH9, PDCD6IP, PFN1, PGK1, PKM, PPIA, PRDX1, PRDX2, PTGFRN, RAB14, RAB1A, RAB5A, RAB5B, RAB5C, RAB7A, RAB8A, RAC1, RAN, RAP1B, RHOA, SDCBP, SLC16A1, SLC3A2, STOM, TCP1, TFRC, THBS1, TKT, TPI1, TSG101, TUBA1A, TUBA1B, TUBA1C, UBA1, VCP, YWHAB, YWHAE, YWHAG, YWHAH, YWHAQ, YWHAZ

Column: mmc5.xlsx-Scheele_Comp-Gene_names
Caption: Multimedia component 5
Genes (1692): A1BG, A2ML1, AACS, AAMDC, AAMP, AARS1, ABAT, ABHD10, ABHD14B, ACAA1, ACAA2, ACACA, ACACB, ACADL, ACADM, ACADS, ACADVL, ACAT1, ACAT2, ACBD3, ACLY, ACO2, ACOT1, ACOT7, ACOX1, ACP1, ACSF2, ACSL1, ACSL5, ACSS2, ACTBL2, ACTG1, ACTN1, ACTN4, ACTR1A, ACTR1B, ACTR2, ACTR3, ACYP2, ADA, ADAM9, ADD1, ADD3, ADH5, ADIPOQ, ADIRF, ADISSP, ADK, ADM, ADPRS, ADRM1, ADSL, ADSS2, AFM, AGFG1, AGL, AGT, AHCY, AHCYL1, AHNAK, AHSA1, AIDA, AIFM1, AIMP1, AIMP2, AK1, AK2, AKAP12, AKR1A1, AKR1B1, AKR1C1, AKR1C2, AKR1C3, AKR1D1, AKT1, AKT1S1, ALAD, ALDH16A1, ALDH1A1, ALDH1B1, ALDH1L1, ALDH2, ALDH6A1, ALDH7A1, ALDH9A1, ALDOA, ALDOB, ALDOC, ALOX12B, ALOXE3, ALYREF, ANG, ANGPTL7, ANK2, ANP32A, ANP32B, ANPEP, ANXA1, ANXA4, ANXA5, ANXA6, AOC3, AOX1, AP1B1, AP1G1, AP2A1, AP2B1, AP2M1, AP2S1, AP3B1, AP3D1, AP3M1, APBB1IP, APEH, APEX1, APIP, APOC1, APOD, APOE, APOH, APPL2, APRT, ARCN1, ARG1, ARHGAP1, ARHGDIA, ARIH1, ARL6IP1, ARL6IP5, ARPC1A, ARPC1B, ARPC2, ARPC3, ARPC5, ARPC5L, ARRB1, ARSA, ASAH1, ASL, ASPA, ASPRV1, ASS1, ATG3, ATIC, ATL3, ATOX1, ATP5F1A, ATP5F1B, ATP5IF1, ATP5PF, ATP6V1A, ATP6V1C1, ATP6V1E1, ATRN, AVEN, AZGP1, B2M, BAG3, BAG5, BANF1, BASP1, BAX, BCAP31, BCAT1, BCCIP, BCKDHA, BCL2L13, BDH2, BGN, BHMT, BHMT2, BIN1, BKGD, BLMH, BLVRA, BLVRB, BMP1, BOLA2, BPIFB1, BPNT1, BRCC3, BSG, BTD, BTF3, BTF3L4, BZW1, BZW2, C17orf75, C1QBP, C1QTNF1, C1R, C1RL, C1S, C1orf122, C3, C6, CA2, CA3, CACYBP, CAD, CALB2, CALD1, CALML3, CALML5, CALR, CALU, CAMK1, CAMK2D, CAND1, CANX, CAP1, CAPG, CAPN1, CAPN2, CAPNS1, CAPNS2, CAPRIN1, CAPZA1, CAPZA2, CAPZB, CARHSP1, CARM1, CARS1, CASP14, CASP3, CASP7, CAST, CAT, CAV1, CAVIN1, CAVIN2, CAVIN3, CBR1, CBR3, CBX3, CCAR2, CCDC124, CCDC50, CCDC6, CCDC80, CCN2, CCN5, CCT2, CCT3, CCT4, CCT5, CCT6A, CCT6B, CCT7, CCT8, CD109, CD248, CD36, CD44, CD59, CD81, CD99, CDC37, CDC42, CDH2, CDKN2C, CDSN, CDV3, CERT1, CES1, CES2, CETN2, CFD, CFH, CFL1, CFL2, CHI3L1, CHI3L2, CHM, CHMP3, CHMP4B, CHMP5, CHORDC1, CHRDL1, CIAPIN1, CILP, CIRBP, CKAP4, CKB, CKMT2, CLEC3B, CLIC1, CLIC4, CLIC6, CLINT1, CLSTN1, CLTA, CLTB, CLTC, CLTCL1, CLU, CLUH, CMBL, CMPK1, CNBP, CNDP2, CNN3, CNOT12, CNPY2, COL12A1, COL15A1, COL18A1, COL1A1, COL1A2, COL3A1, COL4A1, COL4A2, COL5A1, COL5A2, COL5A3, COL6A1, COL6A2, COL6A3, COMMD2, COMT, COPA, COPB1, COPB2, COPE, COPG1, COPS2, COPS3, COPS4, COPS5, COPS6, COPS7A, COPS8, COPZ1, CORO1B, CORO1C, COTL1, COX17, COX6B1, CPA4, CPE, CPM, CPNE1, CPNE3, CPPED1, CPQ, CPS1, CPSF6, CRABP2, CREG1, CRIP1, CRK, CRKL, CRLF1, CRTAP, CRYAB, CRYZ, CS, CSAD, CSDE1, CSE1L, CSF1, CSPG4, CSRP1, CST3, CST4, CSTA, CSTB, CTH, CTHRC1, CTNNA1, CTPS1, CTSA, CTSB, CTSC, CTSD, CTSK, CTSL, CTSV, CTSZ, CTTN, CUL1, CUTA, CXCL12, CYB5A, CYB5R3, CYCS, CYRIB, CZIB, DAG1, DAP, DAZAP1, DBI, DBNL, DCAF8, DCD, DCLK1, DCN, DCPH1, DCTD, DCTN2, DCTN5, DCUN1D1, DCXR, DDAH1, DDAH2, DDB1, DDX1, DDX46, DDX6, DECR1, DENR, DERA, DFFA, DHPS, DHRS11, DHX15, DHX9, DKK1, DLD, DLST, DNAJA1, DNAJA2, DNAJB1, DNASE2, DNM1L, DNM2, DNPEP, DNPH1, DOCK11, DPP3, DPP7, DPP9, DPT, DPYSL2, DPYSL3, DSC1, DSC3, DSG1, DSP, DSTN, DYNC1H1, DYNC1I2, DYNC1LI1, DYNC1LI2, DYNLRB1, DYNLT1, ECH1, ECHDC1, ECHS1, ECM1, ECM2, EDF1, EEA1, EEF1B2, EEF1D, EEF1G, EEF2, EFEMP1, EFNB1, EHBP1, EHD1, EHD2, EIF1, EIF2A, EIF2B1, EIF2B2, EIF2B3, EIF2B4, EIF2B5, EIF2S1, EIF2S2, EIF3A, EIF3B, EIF3D, EIF3E, EIF3F, EIF3G, EIF3I, EIF3J, EIF3K, EIF3L, EIF3M, EIF4A1, EIF4A2, EIF4B, EIF4E, EIF4EBP1, EIF4EBP2, EIF4G1, EIF4H, EIF5, EIF5B, EIF6, ELAVL1, ELN, ELOB, ELOC, EMILIN1, EML2, ENAH, ENO1, ENO2, ENO3, ENOPH1, ENPP2, ENSA, EPB41L2, EPB41L3, EPHX1, EPN1, EPPK1, EPRS1, EPS15, EPS15L1, ERAP1, ERH, ERP29, ERP44, ESD, ESYT1, ETF1, ETFA, ETFB, EVPL, EWSR1, EZR, F8A1, FABP3, FABP4, FABP5, FADD, FAF1, FAHD1, FAM120A, FAM3C, FARSA, FARSB, FASN, FAU, FBLN1, FBLN2, FBLN5, FBN1, FBN2, FBP1, FDPS, FERMT2, FH, FHL1, FIS1, FKBP10, FKBP15, FKBP2, FKBP3, FKBP4, FKBP5, FKBP7, FLNA, FLNB, FLNC, FN1, FN3K, FNTA, FREM3, FSCN1, FSTL1, FSTL3, FTH1, FTL, FTO, FUBP1, FUS, FZD4, G3BP1, G3BP2, G6PD, GAA, GALM, GANAB, GAPDH, GART, GAS6, GATD3, GBA1, GBE1, GBP2, GCC2, GCHFR, GCLC, GCLM, GCN1, GCSH, GDI1, GDI2, GDPD3, GET3, GFPT1, GFUS, GGACT, GGCT, GGH, GIGYF2, GIT1, GIT2, GLB1, GLG1, GLO1, GLOD4, GLRX, GLRX3, GLTP, GLUL, GM2A, GMPR2, GNB1, GNB2, GNG12, GNMT, GNPDA1, GNPDA2, GNPNAT1, GNS, GOLM1, GON7, GORASP2, GOT1, GOT2, GPC1, GPD1, GPD1L, GPHN, GPI, GPNMB, GPRIN3, GPS1, GPT, GPX3, GRB2, GRHPR, GRN, GRPEL1, GSDMA, GSN, GSR, GSS, GSTA5, GSTM2, GSTM3, GSTO1, GSTP1, GSTT1, GTF2F1, GUK1, GYG1, GYG2, GYS1, H1-0, H1-5, H3C1, H3C15, H4C1, HADH, HADHA, HAGH, HAL, HARS1, HDDC2, HDDC3, HDGF, HDHD2, HDLBP, HEBP1, HEBP2, HEXA, HEXB, HGD, HGS, HIBADH, HIBCH, HINT1, HINT2, HK1, HK2, HMBS, HMGA1, HMGCS1, HMGCS2, HMGN1, HMGN2, HMGN3, HMGN4, HMGN5, HMOX1, HNRNPA0, HNRNPA1, HNRNPA2B1, HNRNPA3, HNRNPAB, HNRNPC, HNRNPD, HNRNPDL, HNRNPF, HNRNPH1, HNRNPH2, HNRNPH3, HNRNPK, HNRNPL, HNRNPM, HNRNPR, HNRNPU, HP1BP3, HPRT1, HPX, HSBP1, HSD17B10, HSD17B12, HSD17B4, HSP90AA1, HSP90AB1, HSP90B1, HSPA1A, HSPA2, HSPA4, HSPA5, HSPA8, HSPA9, HSPB1, HSPB6, HSPD1, HSPE1, HSPG2, HSPH1, HTRA1, HUWE1, HYOU1, HYPK, IAH1, IARS1, IDE, IDH1, IDI1, IDUA, IFT25, IGBP1, IGF2R, IGFBP3, IGFBP4, IGFBP5, IGFBP6, IGFBP7, IL1RN, IL36G, ILF2, ILF3, IMPA1, IMPA2, IMPDH2, INPP1, IPO4, IPO5, IPO7, IPO9, IQGAP1, IRAK4, ISLR, ISOC1, ITGBL1, ITIH5, ITM2B, ITPA, IVL, JUP, KANK1, KANK2, KARS1, KATNAL2, KCMF1, KCTD12, KGD4, KHDRBS1, KHSRP, KIAA0825, KIF5B, KLK7, KPLCE, KPNB1, KPRP, KRT18, KRT2, KRT6B, KTN1, KYAT1, KYAT3, L1TD1, LACTB2, LAMA2, LAMA4, LAMB1, LAMB2, LAMC1, LAMP1, LAMP2, LAMTOR5, LANCL1, LANCL2, LAP3, LARP1, LARP4, LARS1, LASP1, LCN2, LDHA, LDHB, LEP, LGALS1, LGALS3, LGALS3BP, LGALS7, LGMN, LHPP, LIMA1, LIMS1, LIPA, LIPE, LMNA, LOX, LOXL2, LPIN1, LPIN3, LPL, LPP, LRP1, LRRC47, LRRN4CL, LSM2, LSM5, LSS, LTA4H, LTBP1, LTBP2, LTF, LTV1, LUC7L3, LUM, LXN, LY6D, LYNX1, LYPLA1, LYZ, M6PR, MAN1A1, MAN2B1, MAN2C1, MANF, MAP1A, MAP1B, MAP1LC3A, MAP1S, MAP4, MAP7D1, MAPK1, MAPK14, MAPK1IP1L, MAPRE1, MAPRE3, MARCKS, MARCKSL1, MAT1A, MAT2A, MAT2B, MCAM, MCFD2, MCTS1, MDH1, MDH2, ME1, METAP1, METAP2, MFAP2, MFAP4, MFGE8, MGP, MID1IP1, MIF, MINPP1, MLXIPL, MME, MMP2, MMP28, MPI, MPST, MSN, MSRA, MTAP, MTCH2, MTHFD1, MTPN, MTURN, MTX2, MUCL1, MVD, MVK, MVP, MXRA7, MYCBP, MYDGF, MYH10, MYH14, MYH7, MYH9, MYL6, MYL9, MYO1C, NAA25, NAA38, NAA50, NACA, NAE1, NAGA, NAGK, NAGLU, NANS, NAP1L1, NAPA, NAPRT, NARS1, NASP, NAXE, NCCRP1, NCKAP1, NDRG2, NDUFA8, NDUFAB1, NDUFV2, NEK9, NENF, NEO1, NEU2, NEXN, NFU1, NHLRC2, NIBAN2, NID1, NID2, NIF3L1, NIPSNAP3A, NIT2, NLN, NME1, NMT1, NNMT, NOL3, NONO, NPC2, NPEPL1, NPEPPS, NPLOC4, NPM1, NPM3, NQO1, NQO2, NRBP1, NRCAM, NRDC, NRP1, NSDHL, NSFL1C, NT5C, NT5C2, NT5DC1, NUCB1, NUCB2, NUCKS1, NUCLEOLIN, NUDC, NUDT2, NUDT5, NUDT9, NUPR1, NUTF2, OAF, OCIAD1, OGDH, OGFR, OLA1, OLFML3, OMD, OPLAH, OPTN, ORM1, ORM2, OSBP, OSBPL6, OSTF1, OTC, OTUB1, OXCT1, OXSR1, P3H1, P4HA1, P4HB, PA2G4, PAAF1, PABPC1, PABPC4, PABPN1, PAFAH1B1, PAFAH1B2, PAICS, PAIP1, PAK2, PALM, PALM2AKAP2, PALMD, PAM, PARK7, PARP1, PARP4, PARVA, PBDC1, PC, PCBD1, PCBP1, PCDHB12, PCID2, PCK1, PCMT1, PCNP, PCOLCE, PCOLCE2, PCSK9, PCYOX1, PCYT1A, PCYT2, PDAP1, PDCD5, PDCD6, PDCD6IP, PDE12, PDHB, PDIA3, PDIA4, PDIA6, PDLIM1, PDLIM5, PDXK, PEA15, PEBP1, PEPD, PEX19, PFAS, PFDN1, PFDN2, PFDN4, PFDN5, PFDN6, PFKL, PFN1, PFN2, PGAM1, PGD, PGK1, PGK2, PGLS, PGM1, PGM2, PGM3, PGP, PGRMC1, PHB1, PHB2, PHGDH, PHKB, PHPT1, PI16, PI3, PIGR, PIN4, PIP, PIR, PITHD1, PITPNA, PITPNB, PKM, PKP1, PLAAT3, PLBD2, PLCD1, PLEC, PLEKHO2, PLIN1, PLIN3, PLIN4, PLOD1, PLOD3, PLPBP, PLS3, PLTP, PNP, PNPO, PODN, POF1B, POLR2H, POR, PPA1, PPIA, PPIB, PPIF, PPIL1, PPIL3, PPIL4, PPM1B, PPM1F, PPM1G, PPP1CA, PPP1R11, PPP1R12A, PPP1R14B, PPP1R1A, PPP1R1B, PPP1R7, PPP2CB, PPP2R1A, PPP2R5D, PPP4C, PPP4R2, PPP5C, PPP6C, PPP6R1, PPT1, PRCP, PRDX1, PRDX2, PRDX3, PRDX4, PRDX5, PRDX6, PRELP, PREP, PRG4, PRH1, PRKACG, PRKAG1, PRKAR1A, PRKAR2A, PRKAR2B, PRKCSH, PRKDC, PRMT1, PRMT5, PRNP, PROCR, PROS1, PRRC1, PRXL2A, PSAP, PSAPL1, PSAT1, PSMA1, PSMA2, PSMA3, PSMA4, PSMA5, PSMA6, PSMA7, PSMB1, PSMB2, PSMB3, PSMB4, PSMB5, PSMB6, PSMB7, PSMB8, PSMC1, PSMC2, PSMC3, PSMC4, PSMC5, PSMC6, PSMD1, PSMD11, PSMD12, PSMD13, PSMD14, PSMD2, PSMD3, PSMD4, PSMD5, PSMD6, PSMD7, PSMD8, PSMD9, PSME1, PSME2, PSME3, PSMF1, PSPC1, PSPH, PTBP1, PTER, PTGDS, PTGES3, PTGR1, PTMA, PTMS, PTPN11, PTPRG, PTPRM, PTRHD1, PTX3, PUDP, PUF60, PURA, PURB, PXDN, PYGB, PYGL, PYGM, PYM1, QDPR, QSOX1, RAB1A, RAB2A, RAB7A, RABEP1, RABGGTA, RAC1, RACK1, RAD23A, RAD23B, RAN, RANBP1, RANBP3, RANGAP1, RAP1GDS1, RARS1, RBBP7, RBBP9, RBM3, RBM39, RBP4, RBPMS, RCC2, RCN1, RCN2, RCN3, RDX, RECQL, REEP5, REEP6, RELCH, RETSAT, REXO2, RGCC, RHOA, RIC8A, RIDA, RMDN1, RNASE4, RNASE7, RNASET2, RNF14, RNH1, RNPEP, RO60, ROCK2, RPA3, RPE, RPL10, RPL10A, RPL11, RPL12, RPL13, RPL13A, RPL14, RPL15, RPL17, RPL18, RPL18A, RPL19, RPL21, RPL22, RPL23, RPL23A, RPL24, RPL27, RPL27A, RPL28, RPL29, RPL3, RPL30, RPL31, RPL32, RPL34, RPL35, RPL35A, RPL36, RPL37A, RPL38, RPL4, RPL5, RPL6, RPL7, RPL7A, RPL8, RPL9, RPLP1, RPLP2, RPS10, RPS11, RPS12, RPS13, RPS14, RPS15, RPS15A, RPS16, RPS18, RPS19, RPS2, RPS20, RPS21, RPS23, RPS24, RPS25, RPS27A, RPS28, RPS29, RPS3, RPS3A, RPS4X, RPS5, RPS6, RPS7, RPS8, RPS9, RRBP1, RRM2B, RSU1, RTN3, RTN4, RTRAF, RUVBL1, RUVBL2, RWDD1, S100A1, S100A10, S100A11, S100A13, S100A14, S100A16, S100A2, S100A4, S100A6, S100A7, S100A7A, S100A8, S100A9, S100B, S100P, SAA1, SAMHD1, SAR1A, SART3, SBDS, SBSN, SCAMP3, SCARB2, SCD, SCFD1, SCGB1D2, SCOC, SCP2, SCRN1, SCRN2, SCRN3, SDCBP, SDF4, SDHA, SEC13, SEC22B, SEC23A, SEC24B, SEC24C, SEC31A, SELENBP1, SENP8, SEPHS1, SERBP1, SERF2, SERPINA12, SERPINA3, SERPINB1, SERPINB12, SERPINB2, SERPINB3, SERPINB4, SERPINB5, SERPINB6, SERPINB8, SERPINB9, SERPINE1, SERPINF1, SERPING1, SERPINH1, SET, SETD7, SF1, SF3A1, SF3A3, SF3B1, SFN, SFPQ, SFRP1, SGCE, SGSH, SGTA, SH3BGRL, SH3BGRL3, SH3GL1, SH3GLB1, SH3KBP1, SHMT1, SHMT2, SHPK, SHROOM3, SIAE, SKIC8, SKP1, SLC16A7, SLC2A4, SLIT3, SLTM, SLURP1, SMR3B, SMS, SNAP23, SNCG, SND1, SNRNP70, SNRPD1, SNRPD2, SNRPD3, SNTB1, SNX1, SNX12, SNX2, SNX3, SNX5, SNX6, SNX9, SOD1, SOD2, SOD3, SORBS1, SORD, SORT1, SPAG7, SPAG9, SPARC, SPARCL1, SPOCK1, SPON1, SPR, SPTAN1, SPTBN1, SRGN, SRI, SRM, SRP14, SRP19, SRP68, SRP72, SRP9, SRPX, SRPX2, SRRT, SRSF1, SRSF10, SRSF7, SSB, SSBP1, SSC5D, SSRP1, STAM, STAM2, STAT1, STAT3, STAT5A, STATH, STC2, STIP1, STK39, STMN1, STOM, STRAP, STUB1, STX12, STXBP1, SUB1, SUCLG1, SUGT1, SUMF2, SUMO2, SUMO3, SUPT16H, SURF4, SVEP1, SYAP1, SYNCRIP, SYNM, SYNPO, TAF15, TAGLN, TAGLN2, TALDO1, TARS1, TATDN3, TAX1BP3, TBC1D4, TBC1D5, TBCA, TBCB, TCP1, TF, TFG, TFPI, TFRC, TGFBI, TGFBR3, TGM1, TGM2, TGM3, TGM5, TGOLN2, THBS2, THOP1, THRSP, THTPA, THY1, TIGAR, TIMM8A, TIMM8B, TIMP1, TIMP2, TIMP4, TJP1, TJP2, TKFC, TKT, TLN1, TLN2, TMA7, TMED10, TMOD3, TMSB10, TMT1A, TNC, TNPO1, TNS1, TNXB, TOLLIP, TOM1, TOM1L2, TP53I3, TPD52L2, TPI1, TPM1, TPM3, TPM4, TPP1, TPP2, TPR, TPT1, TRA2B, TRARG1, TRIM25, TRIM28, TRIP10, TRIP6, TRNT1, TSLIG3A, TSN, TSNAX, TTC1, TTC38, TTLL12, TTN, TTR, TUBA1B, TUBA1C, TUBA4A, TUBB, TUBB2A, TUBB2B, TUBB3, TUBB4A, TUBB4B, TUBB6, TUBB8, TUFM, TWF1, TWF2, TXN, TXN2, TXNDC12, TXNDC17, TXNDC5, TXNL1, TXNRD1, TYMP, U2AF1, U2AF2, UAP1, UBA1, UBA2, UBA3, UBAP2L, UBE2H, UBE2L3, UBE2R2, UBE2V2, UBE4A, UBFD1, UBR4, UBXN1, UCHL1, UCHL3, UFD1, UFM1, UGDH, UGGT1, UGP2, UPF1, UQCRC1, UQCRH, UROD, USO1, USP14, USP15, USP47, USP5, USP7, USP9X, UTRN, UTS2, VAMP3, VAPA, VARS1, VASN, VAT1, VBP1, VCAN, VCL, VCP, VEGFA, VEGFD, VIM, VIT, VPS16, VPS18, VPS26A, VPS29, VPS35, VTA1, WARS1, WASHC3, WASHC4, WASHC5, WBP2, WDR1, WDR44, WDR77, WNK1, XPNPEP1, XPO1, XPO7, XRCC5, XRCC6, XYLB, YARS1, YBX1, YBX3, YOD1, YWHAB, YWHAE, YWHAG, YWHAH, YWHAQ, YWHAZ, ZG16B, ZRANB2, ZYX

Column: mmc5.xlsx-Scheele_Comp-Unnamed_7
Caption: Multimedia component 5
Genes (238): A1BG, A2ML1, ADAM9, ADIPOQ, ADM, AFM, AGT, AIMP1, ANG, ANGPTL7, APOC1, APOD, APOE, APOH, ATRN, AZGP1, B2M, BGN, BMP1, BPIFB1, BTD, C1QBP, C1QTNF1, C1RL, C1S, C3, C6, CALR, CALU, CCDC80, CCN2, CCN5, CD59, CDSN, CES1, CFD, CFH, CHI3L1, CHI3L2, CHRDL1, CILP, CLEC3B, CLU, COL12A1, COL15A1, COL18A1, COL1A1, COL1A2, COL3A1, COL4A1, COL4A2, COL5A1, COL5A2, COL5A3, COL6A1, COL6A2, COL6A3, COPA, CPA4, CPE, CPQ, CREG1, CRLF1, CRTAP, CSF1, CST3, CST4, CTHRC1, CTSB, CTSD, CXCL12, DAG1, DCD, DCN, DHRS11, DKK1, DPP7, DPT, ECM1, ECM2, EFEMP1, ELN, EMILIN1, ENPP2, FAM3C, FBLN1, FBLN2, FBLN5, FBN1, FBN2, FN1, FREM3, FSTL1, FSTL3, GAS6, GBP2, GGH, GLB1, GPC1, GPI, GPX3, GRN, GSN, HPX, HSPG2, HTRA1, IDE, IGFBP3, IGFBP4, IGFBP5, IGFBP6, IGFBP7, IL1RN, IL36G, ISLR, ITGBL1, ITIH5, ITM2B, KARS1, KLK7, LAMA2, LAMA4, LAMB1, LAMB2, LAMC1, LCN2, LEP, LGALS1, LGALS3, LGALS3BP, LGALS7, LOX, LOXL2, LPL, LTBP1, LTBP2, LTF, LUM, LYNX1, LYZ, MANF, MFAP2, MFAP4, MFGE8, MGP, MIF, MMP2, MUCL1, MYDGF, NAXE, NENF, NID1, NID2, NPC2, NRP1, NUCB2, OLFML3, OMD, ORM1, ORM2, P3H1, PAM, PCOLCE, PCOLCE2, PCSK9, PI3, PIGR, PIP, PLTP, PODN, PPIA, PRDX4, PRELP, PRG4, PRH1, PROS1, PSAP, PSAPL1, PTGDS, PTX3, PXDN, QSOX1, RBP4, RNASE4, RNASE7, RNASET2, RNPEP, S100A13, S100A7, S100A8, S100A9, SAA1, SBSN, SCGB1D2, SERPINA12, SERPINA3, SERPINB1, SERPINB2, SERPINB5, SERPINE1, SERPINF1, SERPING1, SFN, SFRP1, SIAE, SLIT3, SLURP1, SMR3B, SOD3, SPARC, SPARCL1, SPOCK1, SPON1, SRGN, SRPX2, SSC5D, STATH, STC2, SVEP1, TF, TFPI, TFRC, TGFBI, TGFBR3, TIMP1, TIMP2, TIMP4, TNC, TNXB, TTR, TXN, UTS2, VASN, VCAN, VEGFD, VIT, YBX1, ZG16B

Column: mmc5.xlsx-Scheele_Comp-Final_list
Caption: Multimedia component 5
Genes (199): A1BG, A2ML1, ADAM9, ADIPOQ, ADM, AGT, AIMP1, ANG, APOC1, APOD, APOE, APOH, ATRN, AZGP1, B2M, BGN, BTD, C1QBP, C1QTNF1, C1S, C3, C6, CALR, CALU, CCDC80, CD59, CDSN, CES1, CFD, CFH, CHI3L1, CHI3L2, CHRDL1, CILP, CLEC3B, CLU, COL12A1, COL15A1, COL18A1, COL1A1, COL1A2, COL3A1, COL4A1, COL4A2, COL5A1, COL5A2, COL5A3, COL6A1, COL6A2, COL6A3, COPA, CPA4, CPE, CPQ, CREG1, CSF1, CST3, CST4, CTHRC1, CTSB, CTSD, CXCL12, DAG1, DCD, DCN, DHRS11, DPP7, DPT, ECM1, EFEMP1, EMILIN1, ENPP2, FBLN1, FBLN2, FBLN5, FBN1, FN1, FREM3, FSTL1, FSTL3, GAS6, GBP2, GGH, GLB1, GPC1, GPI, GPX3, GSN, HPX, HSPG2, HTRA1, IDE, IGFBP4, IGFBP5, IGFBP6, IGFBP7, ISLR, ITGBL1, ITIH5, ITM2B, KARS1, LAMA2, LAMA4, LAMB1, LAMB2, LAMC1, LEP, LGALS1, LGALS3, LGALS3BP, LGALS7, LOX, LOXL2, LPL, LTBP2, LTF, LUM, LYNX1, LYZ, MFAP2, MFAP4, MFGE8, MGP, MIF, MMP2, MUCL1, MYDGF, NAXE, NID1, NID2, NPC2, NRP1, NUCB2, OLFML3, OMD, ORM1, P3H1, PAM, PCOLCE, PCOLCE2, PCSK9, PI3, PIP, PLTP, PODN, PPIA, PRDX4, PRELP, PRG4, PRH1, PROS1, PSAP, PTGDS, PTX3, PXDN, QSOX1, RBP4, RNASE4, RNPEP, S100A13, S100A7, S100A8, S100A9, SAA1, SBSN, SERPINA12, SERPINA3, SERPINB1, SERPINB2, SERPINB5, SERPINE1, SERPINF1, SERPING1, SIAE, SLIT3, SMR3B, SOD3, SPARC, SPARCL1, SPOCK1, SPON1, SRPX2, STC2, SVEP1, TF, TGFBI, TGFBR3, TIMP1, TIMP2, TIMP4, TNC, TTR, TXN, UTS2, VASN, VCAN, VIT, YBX1, ZG16B

Column: mmc5.xlsx-Hartwig_Comp-Gene_Symbol
Caption: Multimedia component 5
Genes (852): A2M, ABCC1, ABI3BP, ACAT2, ACE, ACLY, ACP1, ACSL1, ACTA1, ACTB, ACTN1, ACTN4, ACTR3, ADAM10, ADAM12, ADAMTS2, ADAMTS5, ADAMTSL1, ADD1, ADH1B, ADH5, ADIPOQ, ADM, ADRM1, AEBP1, AFM, AFP, AHCY, AHNAK, AHSG, AK1, AKR1C2, AKR1C3, ALB, ALCAM, ALDH16A1, ALDH9A1, ALDOA, ALPL, ANGPTL1, ANGPTL2, ANGPTL4, ANPEP, ANXA1, ANXA11, ANXA2, ANXA3, ANXA4, ANXA5, ANXA6, ANXA7, AOC3, AP2A1, AP2B1, AP2M1, AP3B1, APOA1, APOB, APOC3, APOD, APOE, APOH, APOM, APRT, ARCN1, ARF3, ARF4, ARF6, ARHGAP1, ARHGDIA, ARL6IP5, ARL8B, ARPC1B, ARPC2, ARPC3, ARPC4, ARPC5, ASS1, ATL3, ATP1A1, ATP1B3, ATP2B1, ATP2B4, ATP6AP2, B2M, B4GALT1, B4GALT4, BCAP31, BLVRB, BMP1, BROX, BSG, BST1, C1QTNF1, C1QTNF3, C1R, C1S, C3, C7, C8B, C9, CAD, CALD1, CALML5, CALR, CALU, CAMK2D, CANX, CAP1, CAPN1, CAPN2, CAPNS1, CAPZA1, CAPZA2, CAPZB, CAV1, CCDC80, CCN2, CCN5, CCT2, CCT3, CCT4, CCT5, CCT6A, CCT7, CCT8, CD109, CD151, CD248, CD276, CD44, CD47, CD59, CD63, CD81, CD82, CD9, CD99, CDC37, CDC42, CFD, CFH, CFL1, CHMP2A, CHRDL1, CHST14, CILP, CIRBP, CKB, CLDN11, CLEC11A, CLEC3B, CLIC1, CLIC4, CLSTN1, CLTC, CLU, CNN2, CNN3, COL11A1, COL12A1, COL14A1, COL15A1, COL16A1, COL18A1, COL1A1, COL1A2, COL3A1, COL4A1, COL4A2, COL5A1, COL5A2, COL5A3, COL6A1, COL6A2, COL6A3, COL8A1, COMP, COPA, COPB1, COPB2, COPG1, CORO1B, CORO1C, CPE, CPM, CPNE1, CPNE3, CPS1, CPZ, CRLF1, CRYAB, CSNK2A1, CST3, CTHRC1, CTNNB1, CTSA, CTSB, CTSD, CTSF, CTSK, CXCL12, CYB5A, CYB5R3, CYFIP1, DARS1, DCD, DCLK1, DCN, DDAH2, DDX1, DDX3X, DERA, DKK1, DLAT, DMKN, DNAJA2, DNAJC3, DPP4, DPT, DPYSL2, DSC1, DSG1, DSP, DSTN, DYNC1H1, DYNLL1, DYNLRB2, ECHDC1, ECM1, ECM2, EDIL3, EEF1A1, EEF1B2, EEF1D, EEF1G, EEF2, EFEMP1, EFEMP2, EFTUD2, EGFR, EHD1, EHD2, EIF2S1, EIF2S3, EIF3A, EIF3B, EIF3C, EIF3D, EIF3E, EIF3F, EIF3L, EIF4A1, EIF4H, EIF5A, EIF6, ELAVL1, ELN, EMILIN1, EMILIN2, ENG, ENO1, ENO3, EPB41L2, EPB41L3, EPHX1, EPRS1, ERGIC1, ERP44, ESYT1, ETF1, EVA1B, F10, F13A1, F13B, F2, F5, FABP4, FABP5, FAM180A, FAP, FASN, FBLN1, FBLN2, FBLN5, FBN1, FBN2, FERMT2, FERMT3, FGB, FGG, FIGNL1, FLG2, FLNA, FLNC, FLOT1, FMOD, FN1, FSCN1, FSTL1, FTH1, FTL, G3BP1, G6PD, GANAB, GAPDH, GAS6, GASK1B, GBE1, GC, GDF15, GDI2, GGT5, GIT1, GLG1, GLIPR2, GNA11, GNAI2, GNAS, GNB1, GNB2, GNG12, GPC1, GPC6, GPD1, GPI, GPNMB, GPX3, GREM1, GRHPR, GSDMA, GSN, GSTM3, GSTO1, GSTP1, GYS1, H1-0, H1-3, H1-5, H2AC21, H2AC6, H2AZ1, H2BC18, HBD, HEXA, HEXB, HINT1, HLA-A, HLA-B, HLA-G, HMGB1, HNRNPA0, HNRNPA1, HNRNPA2B1, HNRNPA3, HNRNPAB, HNRNPC, HNRNPD, HNRNPF, HNRNPH1, HNRNPH3, HNRNPK, HNRNPM, HNRNPR, HNRNPU, HP, HP1BP3, HRNR, HSP90AA1, HSP90AB1, HSP90B1, HSPA5, HSPA8, HSPA9, HSPB1, HSPB6, HSPD1, HSPG2, HTRA1, HTRA3, HYOU1, IARS1, IDH1, IFITM3, IGF2, IGFBP2, IGFBP3, IGFBP4, IGFBP5, IGFBP6, IGFBP7, ILF2, ILF3, IQGAP1, ISLR, IST1, ITGA2B, ITGA4, ITGA5, ITGA6, ITGAV, ITGB1, ITGB3, ITGB5, ITGBL1, ITIH1, ITIH2, ITIH3, ITIH4, ITIH5, JUP, KDELR1, KDELR2, KHDRBS1, KNG1, KPNB1, KRT1, KRT10, KRT14, KRT15, KRT16, KRT17, KRT2, KRT27, KRT5, KRT6A, KRT6B, KRT72, KRT73, KRT77, KRT78, KRT9, LAMA2, LAMA4, LAMB1, LAMB2, LAMC1, LAMP1, LAMP2, LASP1, LDHA, LDHB, LGALS1, LGALS3, LGALS3BP, LMAN1, LMAN2, LMNA, LOX, LOXL2, LOXL3, LOXL4, LPAR1, LPL, LTBP1, LTBP2, LTF, LUM, LYZ, MACROH2A1, MAMDC2, MAN1A1, MAP4K4, MAPK1, MAT2A, MATR3, METRNL, MFAP2, MFAP4, MFAP5, MFGE8, MGAT1, MGP, MGST1, MIF, MME, MMP14, MMP19, MMP2, MRC2, MSN, MVP, MXRA5, MXRA8, MYADM, MYH9, MYL6, MYO1B, MYO1C, MYO1D, MYOF, NAP1L1, NEFM, NID1, NID2, NNMT, NONO, NPM1, NQO1, NT5E, NUCB1, NUCLEOLIN, NUDC, OAF, OGN, OLFML1, OLFML2A, OLFML3, P4HA2, P4HB, PABPC1, PAFAH1B1, PAM, PAMR1, PAPPA, PARK7, PARP4, PARVA, PCBP1, PCBP2, PCOLCE, PCOLCE2, PCSK1, PCSK5, PDCD6, PDCD6IP, PDGFD, PDGFRA, PDGFRB, PDIA3, PDIA6, PDLIM1, PDLIM5, PEBP1, PEF1, PFN1, PFN2, PGD, PGK1, PGM1, PGRMC1, PGRMC2, PHGDH, PKM, PLA2G2A, PLEC, PLEK, PLIN3, PLOD1, PLP2, PLS3, PLSCR3, PLTP, PODN, POSTN, POTEE, PPIA, PPIB, PPM1F, PPP2CB, PPP2R1A, PRDX1, PRDX2, PRDX5, PRDX6, PRELP, PRG4, PRKAR1A, PRKCB, PROCR, PROS1, PRSS23, PSAP, PSMA1, PSMA2, PSMA3, PSMA4, PSMA5, PSMA6, PSMA7, PSMB2, PSMB5, PSMB6, PSMC2, PSMC3, PSMC5, PSMD11, PSMD12, PSMD13, PSMD2, PSMD3, PSMD4, PSMD6, PSMD8, PTBP1, PTGES3, PTGFRN, PTGIS, PTTG1IP, PTX3, PURA, PXDN, PYGB, PZP, QSOX1, RAB10, RAB11B, RAB14, RAB1A, RAB1B, RAB2A, RAB5C, RAB7A, RAB8A, RAC1, RALA, RAN, RANBP1, RAP1B, RAP2B, RARRES2, RASA3, RBM3, RBMX, RBP4, RCN1, REEP5, RHOA, RNASE4, RNH1, RPL10, RPL10A, RPL11, RPL12, RPL13, RPL13A, RPL14, RPL15, RPL18, RPL18A, RPL19, RPL21, RPL22, RPL23, RPL23A, RPL24, RPL26, RPL27, RPL27A, RPL28, RPL29, RPL3, RPL30, RPL31, RPL32, RPL34, RPL35, RPL35A, RPL36, RPL37A, RPL38, RPL4, RPL5, RPL6, RPL7, RPL7A, RPL8, RPL9, RPLP0, RPLP1, RPLP2, RPS10, RPS11, RPS12, RPS13, RPS14, RPS15, RPS15A, RPS16, RPS18, RPS19, RPS2, RPS20, RPS21, RPS23, RPS24, RPS25, RPS27, RPS27A, RPS28, RPS3, RPS3A, RPS4X, RPS5, RPS6, RPS7, RPS8, RPS9, RPSA, RRAS, RRAS2, RTN3, RTN4, RUVBL1, RUVBL2, S100A10, S100A11, S100A8, S100A9, SAA1, SAA2, SCARB2, SCUBE3, SDCBP, SDF4, SEC22B, SEC23A, SEC31A, SEMA3C, SEPTIN11, SEPTIN7, SERBP1, SERINC1, SERPINA7, SERPINB12, SERPINC1, SERPIND1, SERPINE1, SERPINE2, SERPINF1, SERPING1, SERPINH1, SFPQ, SFRP2, SFRP4, SGCD, SH3GL1, SLC1A5, SLC2A1, SLC2A14, SLC3A2, SLC43A3, SLC44A1, SLC44A2, SLIT3, SMOC2, SND1, SNED1, SNRPB, SNRPD3, SOD3, SPARC, SPOCK1, SPON1, SPON2, SPP2, SPTAN1, SPTBN1, SRI, SRM, SRPX, SRPX2, SRSF1, SRSF2, SRSF3, SRSF6, SRSF7, ST13, STOM, SUB1, SULF1, SURF4, SUSD2, SVEP1, SYNCRIP, SYPL1, SYPL2, TAF15, TAGLN, TAGLN2, TALDO1, TCP1, TEP1, TF, TFPI, TFRC, TGFBI, TGM2, THBS1, THBS2, THY1, TIMP1, TIMP2, TIMP3, TINAGL1, TKT, TLN1, TMBIM1, TMED10, TMED2, TMEM119, TMEM43, TMT1A, TNC, TNFRSF11B, TNNI1, TNXB, TPD52L2, TPI1, TPM3, TPP1, TPT1, TRA2B, TSG101, TSPAN4, TTN, TUBA1C, TUBA4A, TUBB, TUBB1, TUBB4B, TUBB6, TXNDC5, UBA1, UCHL1, UGDH, UGP2, VAMP2, VASN, VASP, VAT1, VCAN, VCL, VCP, VEGFC, VIM, VTA1, VTN, WARS1, WDR1, XPNPEP2, XRCC6, YBX1, YES1, YWHAB, YWHAE, YWHAG, YWHAH, YWHAQ, YWHAZ, ZG16B, ZYX

Column: mmc3.xlsx-Sheet1-Unnamed_1
Caption: Multimedia component 3
Genes (7): CD24, CD34, CD38, CD9, ITGB1, PECAM1, PTPRC

Column: mmc3.xlsx-Sheet1-Unnamed_9
Caption: Multimedia component 3
Genes (14): BST2, CCR7, CD19, CD24, CD4, CD40, CD80, CD86, CD8A, CLEC9A, FCGR1A, ITGAE, MRC1, PTPRC
